Source: Rummagene, which extracts columns of genes from supplementary tables. Genes are given as human symbols even where the study used another organism, and not in the table's order.

Genes (27): ACTL9 ADCY5 BCAR1 CAPRIN2 CHMP4B CRTC3 CYP3A7-CYP3A51P DUSP1 EBF1 GCK IGF1 INO80 MTHFR MTNR1B NLRP11 NLRP13 NOS3 PLCE1 PTPRJ RREB1 SH2B3 SLC25A37 SLC38A4 TET2 YAP1 ZBTB38 ZFP36L2
Column: pgen.1008747.s007.xlsx-S7_Table-Unnamed_3
Caption: end of third trimester (P = 9.85x10-4) after Bonferroni correction (P< 0.05/31 = 1.61x10-3) (**S7 Table**)  Genetic loci associated with birthweight through the maternal genome and evaluation of their association with fetal weight across 13–40 weeks gestation.(XLSX)  Click here for additional data file

Genes (75): ABCC9 ACTL9 ADAM17 ADCY5 ADGRG6 ADRB1 ARAP3 ARFGEF2 ASPSCR1 BCAR1 CAPRIN2 CCND2 CELF2 CHMP4B COL27A1 CREB3L1 CRTC3 CSK CYP3A7-CYP3A51P DUSP1 EBF1 EPAS1 ESR1 FEZ2 FGD5 G6PC2 GADD45A GCK GLIS3 HMGA1 HMGA2 IGF1 IL6 INO80 ITPR2 JADE2 KCNAB1 KCNQ1 L3MBTL3 LMO1 LPAR1 LSM3 MRPS22 MTHFR MTNR1B NLRP11 NLRP13 NOS3 PDE5A PHACTR4 PLCE1 PLEKHA1 PMFBP1 PTH1R PTPRJ RAI1 RPS6KA4 RREB1 SH2B3 SLC25A37 SLC38A4 SMAD3 SND1 SOCS5 TBX20 TCF7L2 TENT5C TET2 USF3 VGLL4 WT1 YAP1 ZBTB38 ZFHX4 ZFP36L2
Column: pgen.1008747.s010.xlsx-S10_Table-S10_Table_Allele_frequency_and_genotyping_characteristics_of_104_maternal_SNPs_known_to_be_associated_with_birthweight
Caption: two or more ethnicities and 88 SNPs were found across the four ethnic groups (**S10 Table**)  Allele frequency and genotyping characteristics of 104 maternal SNPs known to be associated with birthweight.(XLSX)  Click here for additional data file

Paper: PMC7252673
